Paper: PMC6383185 (part 3 of 3)
Source: Rummagene, which extracts columns of genes from supplementary tables. Genes are given as human symbols even where the study used another organism, and not in the table's order.

Column: mmc7.xlsx-chr16_FPKM-Gene_Name
Caption: Supplementary Table. S1
Genes (462): AARS1 ABAT ABCA3 ABCC1 ABCC11 ABCC6 ACD ACSF3 ACSM1 ACSM2A ACSM2B ACSM3 ADCY7 ADCY9 AGRP AHSP AKTIP ALDOA ALG1 AMDHD2 AMFR ANKS4B AP1G1 APOBR APRT AQP8 ARHGAP17 ARHGDIG ARL2BP ARL6IP1 ATMIN ATP2A1 ATP2C2 ATP6V0C ATP6V0D1 ATXN2L AXIN1 BANP BBS2 BCAR1 BCKDK BFAR BRD7 CA5A CA7 CACNA1H CACNG3 CALB2 CAPNS2 CARHSP1 CASKIN1 CBFA2T3 CBFB CCL17 CCL22 CCNF CCP110 CD19 CD2BP2 CDH1 CDH13 CDH15 CDH3 CDH5 CDIP1 CDIPT CDT1 CENPT CES1 CES2 CETP CFAP263 CFDP1 CHMP1A CHP2 CHST4 CHST5 CHST6 CHTF18 CIAO2B CIAPIN1 CIITA CKLF CLCN7 CLDN6 CLDN9 CLN3 CMTR2 CNGB1 CNOT1 COG4 COG7 COQ9 CORO1A CORO7 COTL1 COX4I1 CPNE7 CREBBP CRYM CSNK2A2 CTCF CTF1 CTRB1 CTRB2 CTU2 CX3CL1 CYBA CYLD DCTPP1 DCUN1D3 DDX19A DDX19B DDX28 DECR2 DHODH DHX38 DNAAF1 DNAH3 DNAJA2 DNAJA3 DNASE1L2 DOC2A DPEP1 DRC4 DUS2 DYNLRB2 E2F4 E4F1 EARS2 ECI1 EDC4 EEF2K EIF3C EIF3CL ELOB EME2 EMP2 ERCC4 ERN2 ESRP2 EXOC3L1 EXOSC6 FA2H FANCA FBXL8 FBXO31 FHOD1 FLYWCH2 FOXC2 FOXF1 FOXL1 FTO FUS GABARAPL2 GALNS GAN GCSH GDE1 GFER GFOD2 GGA2 GINS2 GLG1 GLIS2 GNAO1 GNG13 GNPTG GOT2 GPRC5B GPT2 GRIN2A GSPT1 GTF3C1 HAGH HAS3 HBA1 HBA2 HERPUD1 HIRIP3 HMOX2 HP HPR HS3ST2 HS3ST6 HSBP1 HSD11B2 HSD17B2 HSD3B7 HSF4 IFT140 IFT38 IGFALS IGSF6 IL17C IL21R IL27 IL32 IL34 IL4R IRF8 IST1 ITGAL ITGAM ITGAX JPH3 KARS1 KAT8 KATNB1 KCNG4 KCTD13 KCTD5 KDM8 KIF22 KIFC3 LAT LCAT LCMT1 LITAF LONP2 LPCAT2 LUC7L MAF MAP1LC3B MAPK3 MAPK8IP3 MARF1 MARVELD3 MBTPS1 MC1R MEFV MEIOB MGRN1 MLKL MLST8 MLYCD MMP15 MMP2 MON1B MPG MPHOSPH6 MPV17L MRPL28 MRTFB MSLN MSRB1 MT1A MT1B MT1E MT1F MT1G MT1H MT1M MT1X MT2A MT3 MTHFSD MVD MVP MYH11 MYL11 MYLK3 NAA60 NAE1 NAGPA NDE1 NDRG4 NDUFAB1 NDUFB10 NFAT5 NFATC2IP NFATC3 NHERF2 NIP7 NLRC5 NME3 NME4 NOB1 NOD2 NOL3 NOMO1 NOMO2 NOMO3 NOXO1 NPRL3 NPW NQO1 NSMCE1 NTHL1 NTN3 NUBP1 NUDT21 NUDT7 NUP93 NUPR1 NUTF2 OGFOD1 OR1F1 ORAI3 ORC6 OSGIN1 PAGR1 PALB2 PAM16 PARD6A PARN PDF PDIA2 PDILT PDP2 PDPK1 PDPR PGAP6 PGP PHKB PHKG2 PIEZO1 PIGQ PKD1 PKMYT1 PLA2G10 PLA2G15 PLCG2 PLK1 PMM2 POLR2C POLR3E POLR3K PPP4C PRKCB PRM3 PRMT7 PRSS8 PSMD7 PYCARD PYDC1 QPRT RAB11FIP3 RAB26 RBBP6 RBFOX1 RBL2 RFWD3 RGS11 RHBDL1 RHOT2 RIPOR1 RNF166 RNF40 RNPS1 RPGRIP1L RPL13 RPL3L RPS15A RPS2 RPUSD1 RRN3 RSL1D1 SALL1 SCNN1B SCNN1G SEPHS2 SETD6 SF3B3 SH2B1 SIAH1 SLC12A3 SLC12A4 SLC38A7 SLC5A2 SLC6A2 SLC7A5 SLC7A6 SLC9A5 SLX1A SLX1B SLX4 SMG1 SNRNP25 SOCS1 SOX8 SPG7 SPN SPNS1 SRCAP SRRM2 SSTR5 ST3GAL2 STUB1 STX1B STX4 SULT1A1 SULT1A2 SULT1A3 SYT17 TAF1C TAOK2 TAT TBC1D10B TBC1D24 TBL3 TCF25 TELO2 TENT4B TERF2 TERF2IP TFAP4 TGFB1I1 THUMPD1 TK2 TMEM170A TNFRSF12A TNP2 TNRC6A TPPP3 TPSAB1 TRADD TRAF7 TRAP1 TRIM72 TSC2 TSNAXIP1 TUFM TXNDC11 UBE2I UBN1 UMOD UNKL UQCRC2 USB1 USP10 USP31 USP7 VAC14 VASN VKORC1 VPS35 VPS4A WDR24 WDR59 WFDC1 WWOX WWP2 XPO6 XYLT1 ZDHHC1 ZDHHC7 ZFHX3 ZFPM1 ZG16 ZG16B ZKSCAN2 ZNF174 ZNF19 ZNF200 ZNF205 ZNF263 ZNF423 ZNF688 ZNRF1 ZP2 ZSCAN10

Column: mmc7.xlsx-chr17_FPKM-Gene_Name
Caption: Supplementary Table. S1
Genes (705): AANAT AARSD1 AATF ABCA10 ABCA5 ABCA6 ABCA8 ABCA9 ABCC3 ABI3 ABR ACACA ACADVL ACE ACLY ACOX1 ACSF2 ACTG1 ADAM11 ADAP2 ADPRM AFMID AIPL1 AKAP1 ALDH3A1 ALDH3A2 ALDOC ALKBH5 ALOX12 ALOX12B ALOX15 ALOX15B ALYREF ANAPC11 ANKFY1 ANKRD40 AOC2 AOC3 AP2B1 APOH APPBP2 ARHGAP23 ARHGAP27 ARHGAP44 ARHGDIA ARHGEF15 ARL4D ARRB2 ARSG ASIC2 ASPA ASPSCR1 ATP1B2 ATP2A3 ATP5MC1 ATP5PD ATP6V0A1 ATPAF2 ATXN7L3 AURKB AXIN2 B4GALNT2 B9D1 BAIAP2 BCAS3 BECN1 BIRC5 BLMH BPTF BRCA1 BRIP1 C1QBP C1QL1 C1QTNF1 CA10 CA4 CACNA1G CACNB1 CACNG4 CACNG5 CALCOCO2 CAMTA2 CANT1 CARD14 CASC3 CASKIN2 CAVIN1 CBX4 CBX8 CCDC40 CCDC47 CCL1 CCL11 CCL16 CCL18 CCL2 CCL23 CCL3 CCL3L1 CCL3L3 CCL4 CCL4L1 CCL5 CCL7 CCL8 CCR7 CCT6B CD300A CD300C CD7 CDC27 CDC42EP4 CDC6 CDK12 CDK5R1 CDK5RAP3 CENPV CHAD CHD3 CHMP6 CHRNB1 CHRNE CLDN7 CLTC CLUH CNTNAP1 CNTROB COA3 COASY COL1A1 COPRS COPS3 CORO6 COX10 COX11 CPD CPSF4L CRHR1 CRK CRLF3 CRYBA1 CSF3 CSHL1 CSNK1D CTC1 CTDNEP1 CTNS CXCL16 CYB561 CYGB CYTH1 DBF4B DCAF7 DCAKD DCXR DDX42 DDX5 DDX52 DERL2 DGKE DHRS7B DHX33 DHX40 DHX8 DLG4 DLX4 DNAAF19 DNAH17 DNAH2 DNAH9 DNAI2 DNAJC7 DOC2B DRG2 DUSP3 DVL2 EFNB3 EFTUD2 EIF1 EIF4A1 EIF4A3 EIF5A ELAC2 EMC6 EME1 ENDOV ENGASE ENO3 ENPP7 ERAL1 ERBB2 ERN1 ETV4 EVPL EXOC7 FAM20A FASN FBF1 FBXW10B FDXR FKBP10 FLCN FLOT2 FMNL1 FN3K FN3KRP FOXJ1 FOXK2 FSCN2 FTSJ3 FXR2 FZD2 G6PC1 G6PC3 GAA GALK1 GALR2 GAST GCGR GEMIN4 GFAP GGA3 GGT6 GH1 GHDC GIP GIT1 GJD3 GLP2R GNA13 GNGT2 GOSR1 GOSR2 GP1BA GPATCH8 GPS1 GPS2 GRAP GRB2 GRB7 GRIN2C GRN GUCY2D H3-3B HAP1 HASPIN HDAC5 HES7 HEXD HEXIM1 HEXIM2 HGS HIC1 HNF1B HOXB7 HOXB9 HS3ST3A1 HS3ST3B1 HSD17B1 ICAM2 IFI35 IFT20 IGF2BP1 IGFBP4 IKZF3 INCA1 INPP5K INTS2 ITGA2B ITGA3 ITGB3 ITGB4 JMJD6 JUP KANSL1 KAT2A KAT7 KCNAB3 KCNH6 KCNJ12 KCNJ16 KCNJ2 KCTD2 KDM6B KIF18B KIF19 KIF1C KIF2B KLHL10 KLHL11 KPNA2 KPNB1 KRT10 KRT14 KRT15 KRT16 KRT17 KRT19 KRT20 KRT24 KRT25 KRT27 KRT28 KRT31 KRT33B KRT36 KRT9 KRTAP1-5 KSR1 LASP1 LGALS9 LHX1 LIG3 LLGL1 LLGL2 LPO LUC7L3 LYZL6 MAFG MAP2K3 MAP2K4 MAP2K6 MAP3K3 MAPK7 MAPT MED1 MED13 MED24 MED31 MEOX1 METRNL METTL16 MFAP4 MFSD11 MIEF2 MINK1 MIS12 MKS1 MLX MMD MNT MPDU1 MPO MPP2 MPP3 MRC2 MRM1 MRPL10 MRPL12 MRPL27 MRPL45 MRPS23 MRPS7 MSL1 MTMR4 MTNAP1 MYBBP1A MYCBPAP MYH10 MYH13 MYH2 MYH3 MYH4 MYH8 MYL4 MYO18A MYO1C MYO1D MYOCD NAGLU NAGS NAT9 NBR1 NCOR1 NDEL1 NEK8 NEUROD2 NF1 NFE2L1 NGFR NHERF1 NKIRAS2 NLGN2 NLK NLRP1 NME1 NME2 NMT1 NOG NOL11 NOS2 NOTUM NPB NPEPPS NPLOC4 NR1D1 NSF NSRP1 NT5C NT5C3B NT5M NTN1 NUP85 NUP88 NXN OR1A1 OR1A2 OR1D2 OR1E1 OR1E2 OR1G1 OR3A2 OR3A3 OR4D1 OR4D2 ORMDL3 OSBPL7 OVCA2 P2RX1 P2RX5 P4HB PAFAH1B1 PCGF2 PCTP PCYT2 PDE6G PDK2 PELP1 PEMT PER1 PEX12 PFAS PFN1 PGAP3 PGS1 PHB1 PHF12 PHOSPHO1 PIGL PIGS PIGW PIK3R5 PIK3R6 PIP4K2B PIPOX PITPNA PITPNC1 PITPNM3 PLCD3 PLD2 PLD6 PLXDC1 PMP22 PNMT PNPO POLG2 POLR2A PPM1D PPM1E PPP1R1B PPP1R9B PPY PRKAR1A PRKCA PRPF8 PSMB3 PSMB6 PSMC5 PSMD11 PSMD3 PSME3 PTRH2 PYCR1 PYY RAB11FIP4 RAB34 RAB5C RABEP1 RAC3 RAD51C RAD51D RAI1 RAMP2 RANGRF RAP1GAP2 RARA RBFOX3 RECQL5 RFFL RFNG RHBDL3 RHOT1 RILP RNASEK RNF135 RNF167 RNF213 RNF222 RNF43 RPA1 RPAIN RPH3AL RPL19 RPL23 RPL23A RPL26 RPL27 RPL38 RPS6KB1 RPTOR RTN4RL1 RUNDC1 SACK1G SAP30BP SAT2 SCARF1 SCIMP SCO1 SCPEP1 SCRN2 SDF2 SEC14L1 SECTM1 SENP3 SEPTIN4 SEPTIN9 SERPINF1 SERPINF2 SGCA SGSH SGSM2 SHMT1 SHPK SIRT7 SKA2 SKAP1 SLC13A2 SLC13A5 SLC16A11 SLC16A13 SLC16A3 SLC16A5 SLC16A6 SLC25A10 SLC25A11 SLC25A19 SLC26A11 SLC2A4 SLC35B1 SLC38A12 SLC39A11 SLC43A2 SLC46A1 SLC47A1 SLC47A2 SLC4A1 SLC52A1 SLC6A4 SLFN11 SLFN14 SMARCD2 SMARCE1 SMG6 SMG8 SMURF2 SNF8 SNX11 SOCS3 SOCS7 SOST SOX15 SOX9 SP2 SPACA3 SPAG5 SPAG9 SPATA32 SPHK1 SPNS2 SPNS3 SPOP SPPL2C SRCIN1 SREBF1 SRP68 SRR SRSF1 SRSF2 SSH2 SSTR2 ST6GALNAC1 ST6GALNAC2 STARD3 STAT3 STAT5A STAT5B STRADA STX8 STXBP4 SUMO2 SUPT4H1 SUPT6H SUZ12 TAC4 TADA2A TAF15 TAOK1 TAX1BP3 TBC1D16 TBC1D26 TBC1D3B TBC1D3C TBC1D3H TBCD TBX2 TCAP TEFM TEKT3 TEN1 TEX14 TEX2 THRA TIMM22 TIMP2 TK1 TLK2 TMC6 TMC8 TMEM100 TMEM101 TMEM102 TMEM106A TMEM107 TMEM11 TMEM256 TMEM88 TMEM97 TNFAIP1 TNFRSF13B TNFSF12 TNFSF13 TNK1 TNRC6C TNS4 TOB1 TOM1L1 TOM1L2 TOP2A TOP3A TP53 TRAF4 TRAPPC1 TRIM16 TRIM25 TRIM37 TRPV1 TRPV2 TRPV3 TSEN54 TSR1 TTC19 TTLL6 TUBG1 TXNDC17 UBB UBE2G1 UBE2O UBTF ULK2 UNC119 UNC13D UNK USH1G USP22 USP36 USP43 USP6 UTP18 UTP6 UTS2R VAMP2 VMO1 VMP1 VPS25 VPS53 VTN WBP2 WDR45B WDR81 WIPF2 WIPI1 WNK4 WNT3 WNT9B WRAP53 WSB1 XYLT2 YWHAE ZACN ZBTB4 ZFP3 ZNF207 ZNF750 ZNHIT3 ZSWIM7

Column: mmc7.xlsx-chr18_FPKM-Gene_Name
Caption: Supplementary Table. S1
Genes (161): ABHD3 ACAA2 ADCYAP1 ADNP2 AFG3L2 ANKRD30B APCDD1 AQP4 ARHGAP28 ARK2C ATP5F1A ATP8B1 ATP9B B4GALT6 BCL2 CABYR CCBE1 CCDC68 CD226 CDH2 CEP192 CEP76 CHMP1B CHST9 CIDEA CNDP1 CNDP2 COLEC12 CTDP1 CTIF CXXC1 CYB5A DCC DLGAP1 DSC2 DSEL DSG1 DSG2 DTNA DYM DYNAP ELP2 EMILIN2 ENOSF1 EPB41L3 ESCO1 FECH GALNT1 GALR1 GATA6 GRP HAUS1 HDHD2 HRH4 IMPA2 IMPACT INO80C KATNAL2 KCNG2 KCTD1 KDSR LAMA1 LAMA3 LDLRAD4 LIPG LMAN1 LOXHD1 LPIN2 MALT1 MAPK4 MAPRE2 MBD1 MBD2 MBP MC2R MC4R MC5R ME2 MIB1 MOCOS MPPE1 MYO5B NAPG NARS1 NDC80 NDUFV2 NEDD4L NFATC1 NPC1 ONECUT2 OSBPL1A PARD6G PHLPP1 PIAS2 PIGN PIK3C3 PMAIP1 POLI PPP4R1 PSMG2 PTGR3 PTPN2 PTPRM RAB12 RAB27B RAB31 RALBP1 RBBP8 RBFA RIT2 RNF125 RNF138 RNF152 RNMT ROCK1 RPL17 SALL3 SEH1L SERPINB12 SERPINB13 SERPINB2 SERPINB3 SERPINB4 SERPINB5 SERPINB8 SKA1 SKOR2 SLC14A1 SLC14A2 SLC39A6 SMAD2 SMAD4 SMAD7 SNRPD1 SOCS6 SS18 ST8SIA3 ST8SIA5 SYT4 TAF4B TCF4 TGIF1 THOC1 TIMM21 TMX3 TNFRSF11A TSHZ1 TTR TXNDC2 TXNL1 TXNL4A TYMS USP14 VAPA VPS4B YES1 ZBTB14 ZNF24 ZNF396 ZNF516 ZNF519

Column: mmc7.xlsx-chr19_FPKM-Gene_Name
Caption: Supplementary Table. S1
Genes (737): A1BG ABCA7 ACER1 ACP5 ACSBG2 ACTN4 ADAMTS10 ADAT3 AKAP8 AKAP8L AKT1S1 AKT2 AMH ANGPTL4 ANKRD27 ANO8 AP1M1 AP2A1 AP2S1 AP3D1 APBA3 APC2 APLP1 APOC1 APOC2 APOC4 APOE ARHGAP33 ARHGAP35 ARHGEF1 ARHGEF18 ARID3A ASF1B ATCAY ATF5 ATG4D ATP13A1 ATP1A3 ATP4A ATP5F1D ATP8B3 AURKC AXL AZU1 B3GNT3 B3GNT8 B9D2 BABAM1 BAX BBC3 BCAM BCAT2 BCKDHA BCL3 BEST2 BLOC1S3 BLVRB BRD4 BRME1 BRSK1 BSG BSPH1 BST2 BTBD2 C19orf18 C3 C5AR1 C5AR2 CABP5 CACNA1A CACNG6 CACNG7 CACNG8 CACTIN CADM4 CALM3 CALR CAMSAP3 CAPN12 CAPNS1 CARD8 CARM1 CASP14 CBLC CC2D1A CCL25 CCNE1 CD209 CD320 CD33 CD37 CD70 CD79A CDC34 CDC37 CDC42EP5 CDKN2D CEACAM1 CEACAM16 CEACAM5 CEACAM8 CEBPA CEBPG CEP89 CERS1 CERS4 CFD CHAF1A CHERP CHMP2A CHST8 CIC CIRBP CKM CLC CLEC11A CLEC4M CLIP3 CLPP CNN2 CNOT3 COL5A3 COMP COPE COX6B1 CRB3 CREB3L3 CRLF1 CRTC1 CRX CSNK1G2 CTU1 CYP2A13 CYP2A6 CYP2B6 CYP2F1 CYP4F11 CYP4F12 CYP4F2 CYP4F22 CYP4F3 CYTH2 DACT3 DAND5 DAPK3 DBP DDX39A DDX49 DEDD2 DHPS DHX34 DKKL1 DLL3 DMPK DMRTC2 DMWD DNAJB1 DNASE2 DNM2 DNMT1 DOHH DOT1L DPY19L3 EBI3 ECH1 ECSIT EEF2 EGLN2 EHD2 EID2 EIF3G EIF3K ELANE ELAVL1 ELL ELOF1 ELSPBP1 EML2 EMP3 EPHX3 EPN1 EPOR EPS15L1 EPS8L1 ERCC1 ERCC2 ERF ETFB ETHE1 ETV2 EVI5L EXOC3L2 EXOSC5 F2RL3 FAM32A FARSA FBL FBN3 FCER2 FCGRT FCHO1 FDX2 FFAR1 FFAR2 FFAR3 FGF21 FGF22 FKBP8 FLT3LG FOSB FPR1 FPR2 FPR3 FSTL3 FTL FUT1 FUT2 FUT3 FUT5 FUT6 FXYD1 FXYD3 FXYD5 FXYD7 FZR1 GADD45B GADD45GIP1 GAMT GAPDHS GATAD2A GCDH GDF1 GDF15 GEMIN7 GET3 GIPC1 GIPR GMIP GNA11 GNA15 GNG8 GP6 GPI GPR32 GPR42 GPX4 GRIN2D GRIN3B GSK3A GTF2F1 GTPBP3 GYS1 GZMM HACL2 HAPLN4 HAS1 HAUS5 HAUS8 HCN2 HCST HIF3A HMG20B HNRNPL HNRNPM HNRNPUL1 HOMER3 HOOK2 HPN HRC HSD17B14 ICAM1 ICAM3 ICAM4 ICAM5 IER2 IFI30 IFNL1 IFNL2 IFNL3 IL11 IL12RB1 IL27RA IL4I1 ILF3 INSL3 INSR IRF3 ISOC2 ISYNA1 ITPKC IZUMO1 JAK3 JUNB JUND KANK2 KCNC3 KCNK6 KCNN1 KCNN4 KDELR1 KEAP1 KHSRP KIR2DL1 KIR2DL3 KIR2DL4 KIR3DL1 KISS1R KLF1 KLK12 KLK13 KLK14 KLK2 KLK3 KLK5 KLK6 KLK7 KLK8 KMT2B KXD1 LAIR1 LDLR LENG1 LGALS16 LHB LIG1 LILRA1 LILRA3 LILRB1 LILRB2 LILRB3 LILRB4 LIN7B LIPE LMTK3 LONP1 LPAR2 LRG1 LRRC4B LRRC8E LSM14A LSM4 LSM7 LTBP4 LYL1 LYPD3 LYPD5 MADCAM1 MAN2B1 MAP1S MAP2K2 MAP2K7 MAP3K10 MAP4K1 MARK4 MAST1 MAST3 MATK MAU2 MBD3 MBD3L1 MBD3L2 MBD3L3 MBD3L4 MBD3L5 MBOAT7 MCOLN1 MED16 MED25 MED26 MEF2B MEX3D MKNK2 MLLT1 MRI1 MRPL34 MRPL4 MRPL54 MRPS12 MUC16 MVB12A MYADM MYBPC2 MYH14 MYO1F MYO9B MZF1 NANOS2 NANOS3 NAPA NAPSA NCAN NCLN NCR1 NDUFA13 NDUFA3 NDUFA7 NDUFB7 NDUFS7 NFIC NFIX NFKBIB NFKBID NLRP12 NLRP2 NLRP8 NOP53 NOSIP NOTCH3 NPHS1 NR1H2 NR2C2AP NR2F6 NRTN NTF4 NUDT19 NUP62 OAZ1 ODAD1 ODAD3 OLFM2 ONECUT3 OR10H1 OR10H2 OR10H3 OR10H4 OR10H5 OR1I1 OR1M1 OR2Z1 OR4F17 OR7A10 OR7A17 OR7A5 OR7C1 OR7C2 OR7D2 OR7D4 OR7E24 OR7G1 OR7G2 OR7G3 P2RY11 PAF1 PAFAH1B3 PAK4 PALM PBX4 PCSK4 PDCD5 PDE4A PEPD PEX11G PGLS PGLYRP1 PGLYRP2 PIAS4 PIH1D1 PIK3R2 PIN1 PIP5K1C PKN1 PLA2G4C PLAUR PLEKHA4 PLEKHF1 PLEKHG2 PLIN3 PLVAP PNKP PNPLA6 PODNL1 POLD1 POLR1G POLR2E POLRMT POP4 POU2F2 PPAN PPFIA3 PPP1R13L PPP1R14A PPP1R15A PPP2R1A PPP5C PPP6R1 PRDX2 PRKACA PRKCG PRKCSH PRKD2 PRMT1 PRPF31 PRSS57 PRTN3 PRX PSG2 PSG6 PSMC4 PSPN PTBP1 PTGIR PTPRS PVR QPCTL QTRT1 RAB11B RAB3A RAB3D RAB4B RAB8A RANBP3 RASAL3 RASGRP4 RAVER1 RDH8 REEP6 RELB RETN RFX1 RFX2 RFXANK RINL RNASEH2A RNF126 RPL13A RPL18 RPL18A RPL28 RPL36 RPS11 RPS15 RPS16 RPS19 RPS28 RPS5 RPS9 RRAS RUVBL2 RYR1 S1PR2 S1PR4 SAE1 SAFB SAFB2 SAMD4B SARS2 SBSN SCN1B SEMA6B SERTAD3 SF3A2 SGTA SH3GL1 SHANK1 SHC2 SHFL SIGLEC7 SIGLEC9 SIN3B SIRT2 SIRT6 SLC17A7 SLC1A5 SLC1A6 SLC25A42 SLC27A1 SLC27A5 SLC39A3 SLC44A2 SLC5A5 SLC6A16 SLC7A10 SLC7A9 SLC8A2 SMARCA4 SMG9 SNAPC2 SNRNP70 SNRPA SNRPD2 SPC24 SPHK2 SPIB SPINT2 SPTBN4 SSC5D STAP2 STK11 STRN4 STX10 STXBP2 SUGP1 SULT2A1 SULT2B1 SUPT5H SWSAP1 SYDE1 SYMPK SYNE4 SYT3 SYT5 TBC1D17 TBXA2R TCF3 TDRD12 TEAD2 TECR TFPT TGFB1 TICAM1 TIMM13 TIMM44 TIMM50 TIPE1 TLE2 TLE5 TM6SF2 TMED1 TMEM143 TMEM147 TMEM86B TMEM91 TMIGD2 TNFSF14 TNFSF9 TNNI3 TNNT1 TNPO2 TOMM40 TPM4 TRAPPC5 TRAPPC6A TRIM28 TRIP10 TRMT1 TRPM4 TSEN34 TSHZ3 TSKS TSSK6 TTC9B TTYH1 TULP2 TYK2 TYROBP U2AF1L4 U2AF2 UBA2 UBA52 UBE2M UBE2S UBL5 UBXN6 UNC13A UPF1 UPK1A UQCR11 URI1 USE1 USF2 VASP VAV1 VRK3 WDR83 WIZ WTIP XAB2 XRCC1 ZBTB32 ZFP36 ZGLP1 ZIM2 ZNF100 ZNF114 ZNF134 ZNF135 ZNF146 ZNF154 ZNF221 ZNF223 ZNF224 ZNF225 ZNF253 ZNF256 ZNF257 ZNF260 ZNF264 ZNF274 ZNF284 ZNF296 ZNF317 ZNF331 ZNF350 ZNF383 ZNF415 ZNF420 ZNF430 ZNF431 ZNF45 ZNF460 ZNF470 ZNF471 ZNF473 ZNF480 ZNF486 ZNF492 ZNF506 ZNF536 ZNF540 ZNF541 ZNF543 ZNF562 ZNF571 ZNF580 ZNF614 ZNF626 ZNF649 ZNF66 ZNF667 ZNF671 ZNF675 ZNF676 ZNF682 ZNF708 ZNF714 ZNF730 ZNF737 ZNF763 ZNF805 ZNF865 ZNF90 ZNF91 ZNF98 ZNRF4 ZSCAN22 ZSCAN4 ZSWIM9

Column: mmc7.xlsx-chr20_FPKM-Gene_Name
Caption: Supplementary Table. S1
Genes (329): ABHD12 ACOT8 ACSS1 ACSS2 ACTR5 ADA ADAM33 ADISSP ADRA1D ADRM1 AHCY ANGPT4 AP5S1 APMAP ARFGAP1 ARFGEF2 ARFRP1 ARHGAP40 ASIP ASXL1 ATP5F1E ATP9A AURKA AVP B4GALT5 BCL2L1 BFSP1 BIRC7 BMP2 BMP7 BPI BPIFA1 BPIFB1 BTBD3 CBFA2T2 CCM2L CCN5 CD40 CD93 CDC25B CDK5RAP1 CDS2 CEBPB CEP250 CHD6 CHMP4B CHRNA4 COL9A3 COMMD7 COX4I2 CPNE1 CRLS1 CRNKL1 CSE1L CSNK2A1 CST1 CST11 CST2 CST3 CST4 CST5 CST7 CST8 CST9 CST9L CSTF1 CSTL1 CTCFL CTNNBL1 CTSA CTSZ CYP24A1 DDRGK1 DDX27 DEFB121 DHX35 DNMT3B DPM1 DSN1 DSTN DTD1 DYNLRB1 E2F1 EBF4 EDEM2 EDN3 EEF1A2 EIF2S2 EIF6 ELMO2 EPB41L1 EPPIN EYA2 FAM209A FASTKD5 FITM2 FKBP1A FLRT3 FOXA2 FOXS1 GATA5 GDAP1L1 GDF5 GFRA4 GGT7 GGTLC1 GHRH GINS1 GMEB2 GNAS GSS GZF1 HAO1 HCK HELZ2 HM13 HNF4A HRH3 ID1 IDH3B INSM1 ITCH ITPA JAG1 JPH2 KCNB1 KCNG1 KCNK15 KCNQ2 KCNS1 KIF16B KIF3B L3MBTL1 LAMA5 LBP LPIN3 MACROD2 MAP1LC3A MAPRE1 MATN4 MAVS MC3R MGME1 MKKS MMP24 MMP9 MOCS3 MRGBP MRPS26 MTCL2 MTG2 MYBL2 MYL9 MYLK2 MYT1 NAA20 NANP NAPB NCOA3 NCOA5 NCOA6 NDRG3 NDUFAF5 NECAB3 NELFCD NFATC2 NFS1 NKX2-2 NKX2-4 NOP56 NPBWR2 NRSN2 NSFL1C NTSR1 NXT1 OGFR OPRL1 OVOL2 PANK2 PARD6B PCK1 PCNA PCSK2 PDYN PFDN4 PHF20 PIGT PIGU PLAGL2 PLCB1 PLCB4 PLCG1 PMEPA1 POFUT1 POLR3F PPP1R16B PREX1 PRNP PROCR PROKR2 PRPF6 PSMA7 PSMF1 PTGIS PTK6 PTPN1 PTPRA PTPRT PXMP4 PYGB RAB22A RAB5IF RAD21L1 RAE1 RALGAPA2 RALY RASSF2 RBCK1 RBL1 RBM39 RGS19 RIMS4 RIN2 RNF114 ROMO1 RPN2 RPRD1B RPS21 RRBP1 RTEL1 RTF2 SACK1D SALL4 SAMHD1 SCRT2 SDC4 SDCBP2 SEC23B SEMG1 SEMG2 SGK2 SIGLEC1 SIRPG SLA2 SLC12A5 SLC13A3 SLC17A9 SLC23A2 SLC24A3 SLC2A10 SLC2A4RG SLC32A1 SLC4A11 SLC52A3 SLC9A8 SLCO4A1 SLPI SMOX SNAI1 SNAP25 SNPH SNRPB SNRPB2 SNTA1 SNX5 SOX12 SOX18 SPAG4 SPATA2 SPATA25 SPEF1 SPTLC3 SRC SRMS SRSF6 SRXN1 SSTR4 STAU1 STK4 STMN3 STX16 SULF2 SUN5 SYCP2 SYNDIG1 TAF4 TBC1D20 TCEA2 TCFL5 TFAP2C TGIF2 TGM2 TGM3 THBD TM9SF4 TMX4 TNFRSF6B TNNC2 TOMM34 TOP1 TP53INP2 TP53RK TP53TG5 TPX2 TRIB3 TRMT6 TRPC4AP TSHZ2 TTI1 UBE2C UBE2V1 UBOX5 UCKL1 UQCC1 VAPB VPS16 VSTM2L VSX1 WFDC2 XRN2 YWHAB ZBP1 ZGPAT ZHX3 ZMYND8 ZNF217 ZNF335 ZNF341 ZNF831

Column: mmc7.xlsx-chr21_FPKM-Gene_Name
Caption: Supplementary Table. S1
Genes (119): ABCG1 ADAMTS1 ADAMTS5 ADARB1 AGPAT3 AIRE APP ATP5PF ATP5PO BACE2 BACH1 BRWD1 CBR1 CBR3 CBS CCT8 CFAP410 CHAF1B CLDN14 CLDN17 CLDN8 CLIC6 COL6A1 CRYAA CRYZL1 CSTB CXADR DIP2A DNAJC28 DNMT3L DONSON DOP1B DSCAM DYRK1A EPCIP ERG ETS2 FAM3B FTCD GABPA GART GRIK1 HEMK2 HLCS HMGN1 ICOSLG IFNAR1 IFNAR2 IFNGR2 IL10RB ITGB2 ITSN1 KCNE1 KCNE2 KCNJ15 KCNJ6 LIPI LSS MAP3K7CL MCM3AP MIS18A MRAP MRPL39 MRPS6 MX1 MX2 NDUFV3 NRIP1 PAXBP1 PCBP3 PCNT PDE9A PDXK PFKL PIGP POFUT2 PRDM15 PRMT2 PSMG1 PTTG1IP PWP2 RBM11 RCAN1 RRP1 RRP1B RSPH1 RUNX1 RWDD2B S100B SAMSN1 SETD4 SH3BGR SIK1 SIM2 SLC19A1 SLC37A1 SLC5A3 SOD1 SON SPATC1L SUMO3 SYNJ1 TCP10L TFF2 TFF3 TIAM1 TMEM50B TMPRSS2 TMPRSS3 TRAPPC10 TRPM2 TSPEAR TTC3 UBE2G2 URB1 USP16 USP25 VPS26C WDR4

Column: mmc7.xlsx-chr22_FPKM-Gene_Name
Caption: Supplementary Table. S1
Genes (267): A4GALT ACO2 ACR ADA2 ADM2 ADORA2A ADSL ALG12 ANKRD54 AP1B1 APOBEC3A APOBEC3B APOBEC3C APOBEC3F APOBEC3G APOBEC3H APOL1 APOL2 APOL3 APOL4 APOL5 ARFGAP3 ARHGAP8 ARSA ARVCF ATF4 ATP6V1E1 ATXN10 BAIAP2L2 BCL2L13 BCR BID BRD1 C22orf23 CABIN1 CACNA1I CACNG2 CARD10 CASTOR1 CBX7 CBY1 CDC42EP1 CDC45 CELSR1 CERK CHADL CHCHD10 CHEK2 CHKB CLDN5 CLTCL1 COMT CPT1B CRKL CRYBA4 CSF2RB CSNK1E CYB5R3 CYP2D6 DDX17 DEPDC5 DERL3 DGCR6 DGCR8 DMC1 DNAL4 DRG1 DUSP18 EIF3D EIF3L ELFN2 EP300 ESS2 FBLN1 FBXO7 FOXRED2 GAL3ST1 GALR3 GCAT GGA1 GGT1 GGT5 GGTLC2 GGTLC3 GNAZ GNB1L GP1BB GRAP2 GSTT1 GSTT2 GSTT2B GTPBP1 GTSE1 H1-0 HDAC10 HIC2 HIRA HMOX1 HPS4 HSCB IFT27 IGLL1 IGLL5 IL17RA IL2RB INPP5J JOSD1 KCNJ4 KCTD17 KLHL22 KREMEN1 L3MBTL2 LGALS1 LIF LIMK2 LOC102724197 LZTR1 MAFF MAPK1 MAPK11 MAPK12 MAPK8IP2 MCAT MCHR1 MCM5 MED15 MICAL3 MICALL1 MIEF1 MIF MIOX MLC1 MMP11 MN1 MOV10L1 MPPED1 MRPL40 MRTFA MTMR3 MYH9 NAGA NCF4 NDUFA6 NEFH NF2 NFAM1 NUP50 OR11H1 OSM P2RX6 PACSIN2 PANX2 PARVB PARVG PATZ1 PDGFB PDXP PES1 PEX26 PHETA2 PHF21B PHF5A PI4KA PICK1 PIK3IP1 PIM3 PKDREJ PLA2G3 PLA2G6 PLXNB2 PMM1 PNPLA3 PNPLA5 POLDIP3 POLR2F POLR3H PPARA PPIL2 PPM1F PRODH RAC2 RANBP1 RANGAP1 RASD2 RBFOX2 RBX1 RNF185 RPL3 RRP7A RTCB RTL10 RTN4R SAMM50 SBF1 SCO2 SCUBE1 SDF2L1 SEC14L2 SEPTIN5 SERHL2 SERPIND1 SF3A1 SFI1 SGSM1 SGSM3 SHANK3 SLC16A8 SLC25A1 SLC25A17 SLC5A1 SLC5A4 SLC7A4 SMARCB1 SMDT1 SMTN SNAP29 SNRPD3 SOX10 SREBF2 SSTR3 ST13 SULT4A1 SUN2 SUSD2 SYN3 TAB1 TBC1D10A TBC1D22A TBX1 TCF20 TCN2 TEF TFIP11 THAP7 THOC5 TIMP3 TMEM184B TMPRSS6 TNRC6B TOB2 TOM1 TOMM22 TOP3B TRIOBP TSPO TSSK2 TST TTLL8 TUBGCP6 TXN2 TXNRD2 TYMP UBE2L3 UFD1 UPB1 UQCR10 USP18 WBP2NL WNT7B XBP1 XPNPEP3 XRCC6 YWHAH ZBED4 ZDHHC8 ZNF74 ZNRF3

Column: mmc7.xlsx-chrX_FPKM-Gene_Name
Caption: Supplementary Table. S1
Genes (442): ABCB7 ABCD1 ACE2 ACOT9 ACSL4 AFF2 AGTR2 AIFM1 AKAP4 ALAS2 ALG13 AMELX AMER1 AMMECR1 AMOT AP1S2 APEX2 APLN APOO AR ARAF ARHGAP36 ARHGAP4 ARHGAP6 ARHGEF6 ARHGEF9 ARSD ARSF ARSH ARSL ATG4A ATP11C ATP1B4 ATP2B3 ATP6AP1 ATP7A ATRX AVPR2 AWAT1 AWAT2 BCAP31 BCOR BEX1 BGN BMP15 BMX BRCC3 BTK C1GALT1C1 CA5B CACNA1F CAPN6 CASK CCDC22 CCNQ CD40LG CDK16 CDKL5 CDX4 CENPI CETN2 CHM CHST7 CITED1 CLCN4 CLCN5 CLDN2 CLIC2 CLTRN CNGA2 CSTF2 CTAG2 CTPS2 CUL4B CXCR3 CYBB CYLC1 CYSLTR1 DACH2 DCAF12L1 DCX DDX3X DGAT2L6 DIAPH2 DKC1 DLG3 DMD DMRTC1 DMRTC1B DNAAF6 DNASE1L1 DOCK11 DUSP21 DUSP9 EBP EDA EDA2R EFNB1 EGFL6 EIF1AX EIF2S3 ELF4 ELK1 EMD ENOX2 ESX1 F8 F8A1 F8A2 F8A3 F9 FAAH2 FAM3A FAM50A FAM9B FGD1 FGF13 FGF16 FHL1 FLNA FMR1 FOXO4 FOXP3 FRMD7 FRMPD4 FTHL17 FTSJ1 FUNDC1 G6PD GABRA3 GABRE GABRQ GAGE2A GAGE2B GAGE2C GATA1 GDI1 GEMIN8 GJB1 GK GLA GLRA2 GLUD2 GNL3L GPC3 GPC4 GPKOW GPM6B GPR101 GPR143 GPR173 GPR34 GPR50 GPRASP1 GPRASP3 GRIA3 GRIPAP1 GSPT2 GUCY2F GYG2 H2AB1 H2AB2 H2AB3 H2BW1 H2BW2 HAUS7 HCFC1 HDAC6 HDAC8 HEPH HMGN5 HNRNPH2 HPRT1 HS6ST2 HSD17B10 HTATSF1 HTR2C HUWE1 IDS IGBP1 IGSF1 IKBKG IL13RA1 IL1RAPL1 IL2RG IRAK1 IRS4 ITM2A KCND1 KDM5C KDM6A KIF4A KLHL13 KLHL15 KLHL4 LAGE3 LAMP2 LAS1L LUZP4 MAGEA1 MAGEA12 MAGEA2 MAGEA2B MAGEA3 MAGEA4 MAGEA6 MAGEA8 MAGEA9 MAGEA9B MAGEB5 MAGEB6 MAGEC2 MAGED1 MAGED2 MAGT1 MAMLD1 MAOA MAOB MAP7D2 MAP7D3 MBTPS2 MCF2 MECP2 MED12 MED14 MID1 MID2 MMGT1 MORF4L2 MPP1 MSL3 MSN MTM1 MTMR1 MXRA5 NAA10 NCBP2L NDP NDUFA1 NDUFB11 NKAP NKRF NLGN3 NLGN4X NONO NOX1 NR0B1 NSDHL NUDT10 NUDT11 NUP62CL NXF2 NXF2B NXF3 NYX OCRL OFD1 OGT OPHN1 OPN1LW OPN1MW OPN1MW2 OR13H1 OTC OTUD5 P2RY4 PAGE4 PAK3 PASD1 PBDC1 PCYT1B PDHA1 PDK3 PDZD11 PFKFB1 PGAM4 PGK1 PHEX PHF8 PHKA1 PIGA PIM2 PIR PLAC1 PLP1 PLP2 PLS3 PLXNA3 PLXNB3 PNPLA4 POLA1 PORCN PPEF1 PPP1R3F PQBP1 PRDX4 PRKX PRPS1 PRPS2 PSMD10 PTCHD1 RAB39B RAB9A RAB9B RAI2 RAP2C RBBP7 RBM10 RBM3 RBM41 RBMX RBMX2 RENBP RGN RHOXF1 RIPPLY1 RLIM RP2 RPA4 RPGR RPL10 RPL36A RPL39 RPS4X RPS6KA3 RPS6KA6 RRAGB SAT1 SCML2 SERPINA7 SH2D1A SH3KBP1 SHROOM2 SHROOM4 SLC16A2 SLC25A14 SLC25A5 SLC35A2 SLC38A5 SLC6A14 SLC6A8 SLC7A3 SLC9A6 SLC9A7 SLITRK2 SMARCA1 SMC1A SMS SNX12 SOX3 SPACA5 SPACA5B SPANXB1 SPANXC SRPX2 SSX2 SSX2B SSX3 SSX4 SSX4B SSX5 SSX7 STAG2 STARD8 STS SUV39H1 SYN1 SYP SYTL4 SYTL5 TAB3 TAF1 TAF7L TAF9B TBC1D25 TBC1D8B TBL1X TBX22 TCEAL1 TCEAL2 TCEAL3 TCEAL4 TCEAL5 TCEAL6 TCEAL7 TCEAL8 TENM1 TEX11 TFDP3 TFE3 THOC2 TIMM17B TIMM8A TIMP1 TLR7 TLR8 TMEM187 TMEM47 TMLHE TMSB15A TMSB15B TMSB4X TRAPPC2 TRPC5 TSPAN6 TSPYL2 TSR2 TXLNG UBA1 UBE2A UBE2NL UBL4A UBQLN2 UPF3B UPRT USP11 USP26 USP27X USP51 USP9X UTP14A UXT VBP1 VCX VCX2 VGLL1 WAS WDR45 WNK3 WWC3 XG XIAP XK ZBTB33 ZCCHC12 ZCCHC18 ZDHHC15 ZDHHC9 ZIC3 ZMYM3 ZNF711 ZRSR2
